Gene lists read by software from the paper's tables and supplementary files (Rummagene). Names were converted to human gene symbols, whatever the organism studied; row order is not kept.

Genes (39): ABRAXAS1, ATM, ATR, ATRX, BAP1, BARD1, BLM, BRAF, BRCA1, BRCA2, BRIP1, CDK12, CHEK2, EGFR, EMSY, ERBB4, FANCA, FANCC, FANCD2, FANCE, FANCF, FANCG, FANCL, FANCM, MRE11, NBN, PALB2, PTEN, RAD50, RAD51, RAD51B, RAD51C, RAD51D, RAD52, RAD54L, RECQL, RECQL4, TP53, WRN
Column: fonc-15-1630699.nxml-Table_1-Detection_Results_for_Efficacy_Prediction_of_PARP_Inhibitors

Paper: PMC12353739
